Source: Rummagene, which extracts columns of genes from supplementary tables. Genes are given as human symbols even where the study used another organism, and not in the table's order.

Genes (97): CLIC1, SEMA4D, ALOX15B, AMIGO2, CCL5, IFI44L, PLTP, USP49, SERPINA1, SLC39A8, MARCO, HMGB2, CAMK1, TNF, EXOG, SLC2A5, ASAP2, FCGBP, MAOA, GM2A, BMP6, ENPP2, FCMR, APBB1IP, TAF10, JAKMIP2, RNASE1, RAB3IL1, MMP19, CCL22, DDIT4, FOS, IL7R, GPR153, ALOX5AP, CXCL9, ADORA3, MS4A6A, BCL2A1, TIMP3, IDO1, RPL9, RGS1, TNFRSF21, AVPI1, STAB1, CXCL10, CTNNAL1, TPST1, FKBP5, EBI3, PALLD, S100A9, CD47, GCLM, OLFML2B, PLEK, H1-0, VSIG4, CD9, A2M, CD52, NCAPH, IL1B, IER2, EMP1, SGK1, SORL1, JUND, G0S2, FUCA1, SLAMF1, RPL6, TFPI, HTR2B, SERPING1, CD101, NAMPT, HLA-DOA, RHOBTB1, RPL23A, RPL37, CXCL5, TREM2, THBD, CCL18, CLEC10A, PTX3, SOCS3, MX2, MT1G, CYTH4, CXCL1, ITGB7, FSCN1, TNFSF15, TNFAIP6
Column: Table_4.xlsx-GSE93776-gene; Table_4.xlsx-GSE46903-gene; Table_4.xlsx-GSE49604-gene; Table_4.xlsx-GSE75938-gene; Table_4.xlsx-GSE99056-gene
Caption: gamma signaling, underscoring the importance of inflammation regulation in macrophage activation (Supplementary Figure 2A, **Supplementary Table 4**)  Click here for additional data file

Paper: PMC6917623
